Paper: PMC8813914
Source: Rummagene, which extracts columns of genes from supplementary tables. Genes are given as human symbols even where the study used another organism, and not in the table's order.

Column: 41467_2022_28360_MOESM3_ESM.xlsx-Foglio1-Gene_Symbol
Caption: assess the transcriptome profile of apoptotic markers and beta-cell-related markers, Human Apoptosis PCR Arrays (PAHS-0**1**)  Supplementary Data 1
Genes (175): ACACA ACOX1 ADRB3 AEBP1 AKT1 AKT2 AKT3 ANG APAF1 ARAF BAD BAK1 BAX BBC3 BCAP31 BCL10 BCL2 BCL2A1 BCL2L1 BCL2L10 BCL2L11 BCL2L13 BCL2L14 BCL2L2 BCL3 BID BIK BIRC2 BIRC3 BIRC5 BIRC6 BIRC7 BNIP3 BNIP3L BOK BRAF CAP1 CARD18 CARD6 CARD9 CASP1 CASP10 CASP14 CASP2 CASP3 CASP4 CASP5 CASP6 CASP7 CASP8 CASP8AP2 CASP9 CBL CEBPA CEBPB CFLAR CHUK CRADD DAPK1 DEDD DEDD2 DIABLO DOK1 DOK2 DOK3 DUSP14 EIF4EBP1 ERCC1 FADD FAS FASLG FASN FBP1 FOS FRS2 FRS3 G6PC1 GAB1 GCK GPD1 GRB2 GSK3A GSK3B GUSB HIP1 HK2 HPRT1 HRAS HRK HTRA2 IFT57 IGF1R IGF2 IGFBP1 IKBKB IKBKE IKBKG INS INSL3 INSR IRS1 IRS2 IRS4 JUN KRAS LDLR LEP LTA LTB MAP2K1 MAPK1 MCL1 MTOR NAIP NCK1 NFKB1 NFKB2 NFKBIA NFKBIB NFKBIE NFKBIZ NLRP1 NOD1 NOD2 NOS2 NPY PCK2 PDPK1 PEA15 PIDD1 PIK3CA PIK3R1 PIK3R2 PKM PMAIP1 PPARG PPP1CA PRKCG PRKCI PRKCZ PRL PTPN1 PTPRF PYCARD RAF1 REL RELA RELB RETN RIPK1 RIPK2 RPS6KA1 RRAS RRAS2 SERPINE1 SHC1 SLC2A1 SLC2A4 SORBS1 SOS1 SREBF1 TBK1 TG TNF TNFRSF10A TNFRSF10B TNFRSF1A TNFRSF1B TNFRSF21 TNFRSF25 TNFSF10 TRADD UCP1 VEGFA XIAP
